Source: Rummagene, which extracts columns of genes from supplementary tables. Genes are given as human symbols even where the study used another organism, and not in the table's order.

Genes (10): ABLIM3 CACNA1A CACNA1C DCC DSCAM NFATC3 NTN1 PRKAR2B PRKG1 RYR2
Column: pone.0125548.s003.xlsx-AAMD_Endpoint-Unnamed_3
Caption: **S1 Table**  Annotations for AMD-associated sequence variants in the Netrin-1-Based Signaling Pathway.(XLSX)  Click here for additional data file

Paper: PMC4423995
